Paper: PMC6594155
Source: Rummagene, which extracts columns of genes from supplementary tables. Genes are given as human symbols even where the study used another organism, and not in the table's order.

Column: v1.xml-Table_1-Gene_names
Genes (10): CYP1A2 CYP2C9 GAPDH ALB CYP1B1 CYP3A4 CYP3A7 AFP UGT1A1 CYP3A5
